Paper: PMC11212140
Source: Rummagene, which extracts columns of genes from supplementary tables. Genes are given as human symbols even where the study used another organism, and not in the table's order.

Column: oc3c01245_si_002.xlsx-Sheet1-HUGO_Symbol; oc3c01245_si_003.xlsx-cross_linking_pdbs_protein_fami-HUGO_Symbol
Genes (404): AAK1 ABCA1 ABCA4 ACKR3 ADH1A ADH1B ADH1C ADH4 ADH5 ADH7 ADIPOR2 ADK ADORA2A ADRA2A ADRB2 AGTR1 AHCY AHCYL1 AHCYL2 AKR1B1 AKT1 ALAD ALB ALDH1A1 ALDH1A2 ALDH1A3 ALDH2 ALDH9A1 AMD1 ANO10 AOX1 APLF APLNR ARAP3 ARHGAP35 ARL5A ARL5B ASH1L ATAD2 ATOX1 ATP13A2 ATP6V0B ATP6V0E1 BAK1 BCAT1 BCAT2 BHMT BMP2K BPHL BPNT1 BPTF BRD2 BTK CACNA1B CACNA1C CACNA1G CAMKMT CARNMT1 CASP1 CASP6 CCT3 CCT5 CD1D CD9 CDA CDC42 CDK16 CDKL1 CDO1 CHAT CHFR CHRM1 CHRNA2 CHRNA4 CHRNA7 CHUK CHURC1-FNTB CLPP CNR1 CNR2 CPS1 CRHR2 CRYL1 CSF1R CTSC CTSK CTSL CYCS CYP2B6 CYP3A4 CYP46A1 CYSLTR1 DCAF1 DCLRE1C DCUN1D1 DDAH1 DDB1 DECR2 DLD DNASE1 DNMT1 DNMT3A DNMT3B DPAGT1 DRD1 DRD4 DYNC1H1 DYNC2H1 EDNRB EFTUD2 EGFR EGR1 EHMT1 EHMT2 EIF2AK3 EP300 EPAS1 EPHA7 EPHB3 EPHX2 ERBB2 ERI1 ERI3 ERN1 ETFB F10 F2R F9 FABP1 FABP5 FARS2 FECH FGFR4 FLT1 FLT3 FPR2 FTH1 GABBR1 GABBR2 GAK GAPDHS GCH1 GCK GFUS GHSR GIPR GLDC GLP1R GLRX5 GLTP GMPR GMPR2 GNAS GNE GNPNAT1 GPR88 GRK4 GRK5 GRK6 GRM2 GRM5 GSR GSTO1 HCRTR2 HDAC8 HMGCL HPGDS HRAS HSD17B1 HTR1B HTR2B IDH1 IMPDH1 IMPDH2 INMT ITK JMJD1C KAT2A KAT5 KAT6A KAT7 KAT8 KDM1B KDM5B KDR KEAP1 KHK KIT KMT2A KMT2B KMT2C KMT2D KMT5B KMT5C KRAS LANCL1 LCK LCMT1 LGALS1 LIMK1 LINC02210-CRHR1 LNX2 LTB4R MACROD1 MACROD2 MALT1 MAOB MAP2K1 MAP2K6 MAP2K7 MAP3K14 MAP3K20 MAP3K7 MAP4K1 MAPK1 MAPK14 MCOLN1 MELK MEN1 MEPCE METAP1 METTL16 METTL3 METTL5 METTL6 MGLL MLKL MRGPRX2 MSRB3 MTAP MTARC1 MTHFD1 MTHFD2 NAGK NALCN NEK2 NFS1 NMNAT1 NMNAT3 NMRAL1 NNMT NR1I2 NR3C1 NR3C2 NSD1 NSD2 NSD3 NSDHL NSUN4 NSUN5 NSUN6 NTNG1 NUDT15 NUDT7 OARD1 ODC1 OGA OPRD1 OPRK1 ORC4 OTUB2 PAPSS1 PCYT2 PDE10A PDE6D PDF PDGFRA PFKFB3 PGR PHF5A PI4KA PIGU PIK3AP1 PIK3CA PITRM1 PKMYT1 PLAU PLK1 PLK2 PLK3 POLH POLI POLN POR PPARA PPARD PPARG PPOX PPP1CA PPP1CC PPP2CA PPP3CA PRKG1 PRMT5 PRP4K PRPF8 PSAT1 PSMA6 PSMB8 PSMC2 PTAFR PTGER2 PTGER3 PTGR2 PTGR3 PTK2 PTPN1 PTPN13 PYGO2 RAB10 RAB1A RAB33B RAB39B RAB3B RAB8A RABGGTB RAC1 RARA RARB RARG RBP2 RECQL5 REV1 RFC3 RHOA RHOB RHOC RND3 RNF2 RNF31 RNF8 RNMT RORA RORC RPS6KA3 RRM1 RRP8 RTCB RXRA RXRB S100A4 S1PR3 S1PR5 SCN1B SCN3A SCN4A SCN9A SETD2 SETD3 SETMAR SLC26A5 SLC5A2 SLC7A5 SLC7A8 SMAD2 SMS SMYD2 SMYD3 SOAT2 SORD SPR SPRTN SQLE SQOR SRC STK10 STK11 SUV39H2 TACR1 TARS1 TBK1 TEAD2 TEAD4 TIRAP TLE1 TNPO3 TOR1A TP53 TPMT TRIM24 TRPA1 TRPV6 TXNRD1 TYMS UBA2 UBA5 UBAP1 UGDH UHRF1 ULK3 ULK4 VASH1 VAV1 VCP VCPKMT VDR VRK1 WDR5 WEE1 WEE2 WLS XDH XIAP ZDHHC20

Column: oc3c01245_si_004.xlsx-Results-Profile_compounds_in_H3255_live_cell_-_gel-filtered_lysates
Genes (123): AKT1 ARAF ATM ATR AURKB CASK CDK10 CDK11A CDK12 CDK14 CDK16 CDK17 CDK2 CDK20 CDK4 CDK5 CDK6 CDK7 CDK9 CDKL3 CHEK1 CHEK2 CLK1 CLK2 CLK3 CSK CSNK1A1 DGKA EIF2AK1 EIF2AK2 EIF2AK3 ERN1 FAM20B FER FRK GCK GRK2 GSK3A GSK3B ILK IRAK1 ITPK1 LATS1 LATS2 LYN MAP2K1 MAP2K2 MAP2K3 MAP2K4 MAP2K6 MAP2K7 MAP3K1 MAP3K11 MAP3K2 MAP3K20 MAP3K3 MAP3K4 MAP3K5 MAP3K6 MAP3K9 MAP4K3 MAP4K5 MAPKAPK3 MARK2 MARK3 MAST3 MASTL MELK MET MLKL MST1 MST1R MTOR NEK1 NEK2 NEK3 NEK4 NEK7 NEK9 PAN3 PDK1 PI4K2B PI4KB PIK3C2B PIK3C3 PIK3CB PIKFYVE PIP4K2A PIP4K2B PIP4K2C PKD2 PKN1 PKN2 PLK1 PLK2 PRKDC PTK2 RIPK2 ROCK1 RPS6KB2 SBK1 SGK1 SGK3 SLK SMG1 SRPK1 SRPK2 STK10 STK11 STK24 STK3 STK32C STK38L SYK TAOK2 TBK1 TLK1 TLK2 TNK1 TNK2 ULK1 ULK3 VRK2
